Paper: PMC11703355 (part 2 of 3)
Source: Rummagene, which extracts columns of genes from supplementary tables. Genes are given as human symbols even where the study used another organism, and not in the table's order.

Column: IEPI_A_2435244_SM8871.xlsx-Table_S1-Unnamed_1
Genes (2109): AARS1, AATF, ABCA2, ABCB1, ABCB9, ABCC3, ABCE1, ABCF1, ABCF2, ACAD11, ACADVL, ACD, ACLY, ACP6, ACTA1, ACTA2, ACTB, ACTBL2, ACTC1, ACTG1, ACTG2, ACTL6A, ACTN2, ACTN4, ADAD1, ADAM33, ADAR, ADARB1, ADD3, ADGRG6, ADH4, ADNP, ADRM1, AFAP1L1, AFAP1L2, AGAP2, AGAP3, AGAP5, AGBL3, AGPS, AHCTF1, AHCY, AHNAK, AHNAK2, AHSA1, AHSG, AIF1, AJUBA, AKAP1, AKAP10, AKAP11, AKAP13, AKAP9, AKIRIN1, AKIRIN2, AKR1B1, AKR1B10, AKR1C1, AKR1C3, AKR1C4, AKT1S1, AKTIP, ALB, ALDH18A1, ALDH1L1, ALDH3A2, ALDH4A1, ALDOA, ALDOB, ALDOC, ALG2, ALG9, ALYREF, AMOTL1, AMPD3, ANGEL2, ANGPTL7, ANKLE2, ANKRD11, ANKRD27, ANKRD52, ANKS4B, ANKZF1, ANLN, ANO3, ANP32A, ANXA1, ANXA11, ANXA13, ANXA2, ANXA3, AP1M1, AP1M2, AP3M1, AP3S1, AP4E1, APEH, APEX1, API5, APOH, APOL2, APPBP2, ARAP2, ARHGAP1, ARHGAP11A, ARHGAP12, ARHGAP17, ARHGAP21, ARHGAP22, ARHGAP23, ARHGAP27, ARHGAP42, ARHGAP44, ARHGEF16, ARHGEF19, ARHGEF2, ARID1A, ARID1B, ARPC1B, ARPC2, ARPC3, ARPP19, ASCC2, ASCC3, ASCL1, ASH1L, ASH2L, ASL, ASNS, ASPHD2, ATAD3A, ATAD3B, ATAD5, ATAT1, ATCAY, ATE1, ATG16L1, ATL2, ATL3, ATM, ATP1A1, ATP4A, ATP5F1B, ATP5MG, ATP6V1A, ATP6V1D, ATP8B1, ATP9B, ATR, ATRN, ATRX, AVEN, AVIL, AVL9, B2M, BAG3, BAP1, BAZ1A, BAZ1B, BBS2, BCAR3, BCHE, BCKDK, BCLAF1, BDP1, BHMT, BICD1, BICRA, BIRC6, BLM, BLTP1, BLTP2, BLTP3B, BLVRA, BMS1, BOD1L1, BOP1, BPTF, BRCA2, BRD4, BRD9, BROX, BRPF1, BRWD1, BSN, BTBD9, BTF3, BTF3L4, BUD23, BYSL, C18orf21, C19orf47, C19orf53, C1D, C1QBP, C1orf116, C2CD3, C2CD4C, C3orf49, C4orf33, C5orf34, C6orf132, C8A, CABIN1, CAD, CALML3, CALU, CAMK2A, CAMK2B, CAMK2D, CAMK2G, CAMKMT, CAMSAP1, CAMSAP2, CAND2, CAP1, CAP2, CAPNS1, CAPRIN1, CAPZA1, CAPZA2, CAPZB, CARM1, CARMIL1, CARMIL2, CASK, CASP10, CASP4, CASP7, CASP8AP2, CAST, CASZ1, CATSPER2, CATSPERB, CAVIN1, CBFA2T3, CBLL1, CBX1, CBX2, CBX3, CBX4, CCAR2, CCDC138, CCDC150, CCDC18, CCDC34, CCDC39, CCDC47, CCDC73, CCDC8, CCDC85C, CCDC86, CCDC88A, CCL21, CCND1, CCNL1, CCNT1, CCT2, CCT4, CCT6A, CCT7, CCT8, CD2AP, CD302, CD7, CD72, CD74, CD9, CDC14A, CDC20, CDC23, CDC37L1, CDC42BPB, CDC42BPG, CDC42EP1, CDC42EP3, CDC42EP4, CDC5L, CDC73, CDCA2, CDCA3, CDCA5, CDH6, CDK11A, CDK11B, CDK17, CDK5, CDK6, CDK9, CDYL, CDYL2, CEACAM8, CECR2, CELF2, CEP112, CEP131, CEP135, CEP164, CEP170, CEP20, CEP290, CEP350, CEP44, CEP95, CERKL, CETN2, CFAP298, CFAP36, CFAP43, CFDP1, CFTR, CHAMP1, CHD1, CHD3, CHERP, CHMP2B, CHMP4B, CHST3, CILK1, CINP, CISD2, CKAP2, CKAP2L, CKAP4, CKAP5, CKLF, CLCN6, CLHC1, CLMN, CLPX, CLTA, CLTB, CLTC, CMAS, CMBL, CMPK1, CMTR2, CNBP, CNGA1, CNOT10, CNOT12, CNTD1, CNTNAP1, CNTRL, CNTROB, COA3, COBLL1, COG1, COG2, COIL, COL11A2, COL27A1, COMMD3, COPG1, COPG2, COPS5, COX4I1, COXFA4, CPD, CPE, CPNE1, CPS1, CPSF4, CPT2, CRACD, CRACDL, CRAT, CRP, CSNK2B, CSPP1, CTCF, CTDSPL2, CTNNA1, CTNNB1, CTPS1, CTPS2, CTSE, CTTNBP2NL, CUL4B, CWC15, CWC22, CWC27, CXXC1, CYB5B, CYCS, CYP3A7, DAB2, DAG1, DAPK3, DBNL, DBT, DCAF13, DCDC2, DCLRE1A, DCP2, DCST2, DCUN1D5, DDB2, DDHD1, DDHD2, DDN, DDR1, DDT, DDX1, DDX17, DDX20, DDX21, DDX24, DDX27, DDX31, DDX3X, DDX3Y, DDX41, DDX42, DDX49, DDX5, DDX50, DDX54, DDX60L, DEK, DENND2B, DENND4C, DENND6A, DEPDC1, DEPDC5, DERPC, DES, DHRS7, DHX15, DHX29, DHX33, DHX38, DHX57, DHX8, DHX9, DIDO1, DIMT1, DIS3, DIS3L2, DISC1, DLD, DLG5, DLGAP5, DMAP1, DMRTA1, DMXL1, DNAAF4, DNAH1, DNAH10, DNAH11, DNAH12, DNAH2, DNAH3, DNAH6, DNAJB2, DNAJC1, DNAJC12, DNAJC17, DNAJC2, DNAJC21, DNAJC3, DNAJC6, DNAJC7, DNAJC9, DNMBP, DNMT1, DNTTIP2, DOCK2, DOCK6, DOCK7, DOCK9, DOK6, DOP1B, DPM1, DPYD, DPYS, DRC9, DRD2, DSG2, DST, DTHD1, DTWD1, DTWD2, DUS3L, DUSP11, DUSP7, DYNC1LI1, DYNC1LI2, DYNC2H1, DYNC2I1, DYNC2I2, DZIP3, E2F1, EBF3, EBNA1BP2, EDC3, EDF1, EEF1A1, EEF1A2, EEF1G, EEF2, EEFSEC, EFHD1, EFHD2, EGFR, EGLN1, EHBP1L1, EHD2, EHD3, EHD4, EHMT1, EHMT2, EI24, EIF2A, EIF2AK2, EIF2AK4, EIF2S1, EIF2S2, EIF3A, EIF3D, EIF3G, EIF3J, EIF3M, EIF4A1, EIF4A2, EIF4A3, EIF4B, EIF4G2, EIF4G3, EIF4H, EIF5A, EIF5A2, EIF5AL1, ELAC2, ELOA, ELP1, ELP3, ELP4, EMC3, EML5, ENO1, ENSA, ENTPD6, EOGT, EP300, EPB41, EPB41L1, EPB41L2, EPB41L3, EPB41L4B, EPC1, EPC2, EPRS1, EPS15, EPX, ERBB3, ERCC5, ERCC6L, ERF, ERICH3, ESCO2, ESR1, ESS2, ESYT2, ETAA1, ETF1, ETFB, EVPL, EXD2, EXO1, EXOC3, EXOC6, EXOC6B, EXOC8, EXOSC10, EYA3, EZH1, EZH2, F2RL3, F3, FABP5, FAM111A, FAM111B, FAM114A1, FAM114A2, FAM117B, FAM193A, FAM228A, FAM50A, FAM50B, FANCD2, FANCE, FARSB, FAT4, FBN2, FEN1, FER1L5, FER1L6, FGD5, FGD6, FGF19, FH, FHOD1, FIGNL1, FILIP1, FIP1L1, FKBP3, FKBP8, FLII, FLNA, FLNB, FLNC, FLOT1, FLT1, FLYWCH2, FMNL1, FN1, FNDC11, FNDC3B, FOCAD, FOSL2, FRMD3, FRMD4A, FRMD5, FSAF1, FTSJ1, FTSJ3, FZD6, G3BP1, GAB2, GALNT2, GALNT6, GANAB, GAP43, GAPDH, GART, GAS2L3, GATAD2A, GATAD2B, GBA2, GBP6, GCFC2, GCN1, GDI1, GDI2, GDPD4, GEMIN5, GGA1, GIGYF1, GIGYF2, GIPC1, GIT1, GJC1, GLB1, GLCCI1, GLE1, GLI3, GLUD1, GLUD2, GLYR1, GNL2, GNL3, GNL3L, GOLGA3, GOLGA5, GOLGB1, GOSR1, GOT2, GPALPP1, GPATCH1, GPATCH11, GPATCH2, GPATCH4, GPATCH8, GPBP1L1, GPD2, GPKOW, GPN1, GPX5, GRAMD1A, GRIN2A, GSK3B, GSPT1, GSPT2, GSTP1, GTF2E1, GTF2E2, GTF2F2, GTF2H2, GTF2H2C, GTF2I, GTF3C2, GTF3C4, GTF3C5, GTPBP2, GTPBP4, GTSE1, GUCY2C, GYG2, H1-0, H1-1, H1-10, H1-2, H1-3, H1-4, H1-5, H1-8, H2AC12, H2AC20, H2AC21, H2AC25, H2AC7, H2AC8, H2AJ, H2AX, H2AZ1, H2AZ2, H2BC11, H2BC12L, H2BC26, H3-3A, H3-4, H3-5, HABP4, HADH, HARS1, HAUS1, HBA1, HBB, HCFC1, HDAC1, HDAC2, HDAC7, HDLBP, HEATR5A, HEATR5B, HECA, HECW2, HELLS, HELZ, HELZ2, HEPHL1, HERC2, HINT1, HIPK3, HIVEP2, HJURP, HK1, HLA-A, HLA-B, HLA-C, HMGA1, HMGA2, HMGB1, HMGB3, HMGCL, HMGN1, HMGN5, HNRNPA1L2, HNRNPCL2, HNRNPCL3, HNRNPCL4, HNRNPUL1, HPCAL1, HPRT1, HS3ST5, HS6ST2, HSD11B1, HSDL2, HSF5, HSP90AA1, HSP90AB1, HSP90B1, HSPA1A, HSPA1L, HSPA2, HSPA4L, HSPA5, HSPA6, HSPA8, HSPA9, HSPD1, HSPE1, HSPH1, HTATSF1, HYCC1, IARS1, IARS2, IBTK, ID1, IDH1, IDH2, IDH3G, IFI16, IFIT2, IFRD2, IGF1R, IGF2BP1, IGF2BP2, IGF2BP3, IK, IL18RAP, IL26, ILF2, ILK, ILKAP, IMMP2L, INCENP, INF2, INPP4A, INSR, INTS12, INTS7, IPO7, IPPK, IQGAP1, IQSEC1, IQSEC2, IRF3, IRF8, IRS1, IRS2, IRX3, ISYNA1, ITCH, ITIH3, ITIH4, ITPR1, ITPR2, ITPRID2, IWS1, JMJD1C, JMJD6, JPT1, KANK2, KARS1, KAT2B, KAT6A, KATNIP, KAZN, KCNK18, KCTD3, KDM2B, KDM3B, KHDRBS1, KHDRBS2, KHDRBS3, KHNYN, KHSRP, KIAA1191, KIAA1217, KIAA1671, KIF14, KIF18A, KIF1C, KIF22, KIF26B, KIF27, KIF2A, KIF2B, KIF2C, KIF3B, KIF3C, KIFC1, KIN, KLC1, KLC2, KLC3, KLHL38, KMT2A, KMT2C, KNL1, KNOP1, KRABD2, KRCC1, KRR1, KRT1, KRT14, KRT15, KRT16, KRT17, KRT18, KRT19, KRT3, KRT5, KRT6B, KRT7, KRT74, KRT75, KRT76, KRT79, KRT84, KYAT3, L3HYPDH, LAD1, LAMA1, LAMA2, LAMA3, LAMP1, LARP4, LARP4B, LAS1L, LASP1, LATS1, LBR, LDB1, LDB2, LDHA, LDHB, LDHC, LDLRAP1, LEKR1, LEMD2, LENG8, LEO1, LIAT1, LIG1, LIG3, LIG4, LIMCH1, LLGL1, LLGL2, LMO7, LMOD1, LONRF1, LPP, LRCH2, LRCH4, LRIF1, LRP1, LRRC40, LRRC42, LRRC59, LRRC7, LRRC8D, LRRCC1, LRRK1, LRTM3, LUZP1, LUZP2, LYST, LYVE1, MACF1, MADD, MAEA, MAGED1, MAP10, MAP2, MAP2K4, MAP2K6, MAP3K15, MAP3K2, MAP3K20, MAP4, MAP4K4, MAPK7, MAPKBP1, MARCKS, MARCO, MAST1, MAST2, MAST4, MASTL, MAX, MBD1, MCC, MCHR1, MCL1, MCM10, MCM3AP, MCM4, MCM6, MCM7, MCRS1, MCTP2, MDH1, MDN1, MECOM, MECP2, MED1, MED16, MED27, MED8, MEF2D, MEN1, MEPCE, MESD, METTL15, METTL2A, METTL2B, MFHAS1, MFSD6L, MGA, MIB2, MICAL2, MIDEAS, MIGA2, MINAR2, MINDY1, MINK1, MIPOL1, MIS18BP1, MLLT10, MLLT3, MMP11, MON2, MORC2, MORC3, MORF4L2, MOV10, MPHOSPH10, MPHOSPH6, MPHOSPH8, MPHOSPH9, MPP2, MPP7, MPRIP, MRNIP, MRPL30, MRPL35, MRPS30, MRPS5, MRS2, MRTFA, MRTFB, MSANTD4, MSH3, MSH6, MSL1, MSR1, MSRA, MTA1, MTA2, MTBP, MTCL1, MTF1, MTF2, MTHFS, MTHFSD, MTO1, MTPAP, MTR, MTUS1, MTUS2, MTX3, MYBBP1A, MYCBP2, MYG1, MYH10, MYH11, MYH14, MYH4, MYH9, MYLK, MYO18A, MYO1A, MYO1B, MYO1C, MYO1D, MYO1G, MYO5A, MYOCD, MYOF, N4BP2L2, NAA15, NAA16, NAA25, NAA30, NACA, NACAD, NAPEPLD, NASP, NAV1, NAV2, NBEAL1, NCAPG, NCAPH, NCBP1, NCBP2, NCBP3, NCKAP5L, NCOA3, NCOR1, NDC80, NDST3, NDUFAB1, NDUFB3, NDUFB7, NDUFS1, NDUFS2, NEB, NEBL, NECAP1, NECAP2, NEFM, NEK1, NEK4, NELFA, NETO1, NETO2, NEU3, NF1, NFASC, NFATC2IP, NFIB, NFRKB, NFX1, NGLY1, NHS, NHSL1, NHSL2, NHSL3, NIBAN2, NIFK, NIPBL, NIPSNAP3A, NKAPD1, NKRF, NKTR, NLRC4, NME1, NME2, NME3, NNT, NOB1, NOL11, NOL6, NOL7, NOL8, NOL9, NOLC1, NONO, NOP14, NOP2, NOP56, NOS3, NPM1, NR2F1, NR2F2, NRCAM, NRDE2, NRIP1, NSD1, NSD2, NSD3, NSFL1C, NSRP1, NSUN5, NT5C3B, NUBPL, NUCKS1, NUCLEOLIN, NUDC, NUDT10, NUDT11, NUDT21, NUDT4, NUDT5, NUP107, NUP153, NUP160, NUP205, NUP214, NUP50, NUP98, NUSAP1, NXF1, NXF2, NYNRIN, OAS3, OBI1, OBSL1, ODAD2, ODR4, OLA1, OR1A1, OR1I1, ORC1, ORC4, OSBPL10, OSBPL11, OSBPL1A, OSER1, OSR1, OSTM1, OTUD4, OVOL2, P2RX5, P4HB, PABIR1, PABIR2, PAF1, PAGR1, PAK4, PAN3, PAPOLG, PARD3, PARG, PARP1, PARP14, PARPBP, PARVA, PATJ, PATZ1, PAXBP1, PBXIP1, PCDHB5, PCID2, PCLAF, PCNP, PCYT1A, PDAP1, PDCD11, PDE4B, PDE4C, PDE4D, PDGFRA, PDHA1, PDHX, PDIA3, PDIA6, PDLIM7, PDS5B, PDXDC1, PEA15, PELO, PEX16, PEX2, PFDN1, PFKM, PFKP, PGAM1, PGAM2, PGAM4, PGBD4, PGK1, PGM2L1, PHACTR2, PHACTR4, PHB1, PHF10, PHF19, PHF20L1, PHF3, PHF6, PHF8, PHKG1, PHLDA3, PHLDB2, PHLPP2, PHRF1, PI4K2A, PIEZO2, PIK3C2A, PIK3C3, PIK3CB, PIKFYVE, PINX1, PIP4K2A, PIP4K2B, PIP4K2C, PIP5K1A, PITPNB, PJA2, PKLR, PKN2, PLCE1, PLCH1, PLD1, PLD2, PLEKHA1, PLEKHA6, PLEKHG3, PLEKHH2, PLEKHN1, PLK1, PLK2, PLS3, PML, PMS1, PNN, PNPT1, POC1B, POGK, POLA1, POLD3, POLDIP3, POLI, POLR1A, POLR1B, POLR1E, POLR2A, POLR2B, POLR3A, POLR3B, POLR3E, POLRMT, POM121, POM121C, POP4, POP7, POR, POT1, POTEE, POTEF, POTEI, POTEJ, PPAT, PPIA, PPIAL4A, PPIAL4C, PPIAL4D, PPIAL4E, PPIAL4F, PPIAL4G, PPIB, PPIC, PPID, PPIE, PPIF, PPIL4, PPIP5K2, PPM1D, PPM1G, PPP1CA, PPP1CC, PPP1R10, PPP1R12A, PPP1R13B, PPP1R13L, PPP1R14A, PPP1R14B, PPP1R14C, PPP1R1B, PPP1R21, PPP1R26, PPP1R36, PPP1R8, PPP2R3A, PPP4R3A, PPWD1, PQBP1, PRAMEF15, PRAMEF4, PRAMEF5, PRAMEF6, PRCC, PRDX1, PRDX2, PRDX4, PRDX6, PRKCSH, PRKDC, PRKRIP1, PRMT6, PRMT7, PROCA1, PRPF3, PRPF31, PRPF38A, PRPF6, PRPF8, PRPS2, PRR11, PRR12, PRR14L, PRR3, PRR30, PRRC1, PRRC2A, PRRC2C, PRUNE2, PSAT1, PSD, PSIP1, PSMA1, PSMA6, PSMA7, PSMA8, PSMC4, PSMD11, PSMD3, PSME3, PSMG1, PSPC1, PSPH, PTGR3, PTPRE, PUM3, PURA, PURG, PUS7L, PWP2, QDPR, QRFPR, QRICH1, QSER1, QTRT2, R3HDM2, RAB11A, RAB11B, RAB11FIP1, RAB11FIP2, RAB11FIP5, RAB37, RAB3IP, RAB41, RABL3, RAC1, RAC2, RACGAP1, RACK1, RAD50, RAD54B, RAD9A, RADX, RAE1, RAF1, RAI1, RALGAPA1, RALGAPA2, RALGAPB, RALGPS2, RALY, RAN, RANBP1, RANBP2, RANGAP1, RAPH1, RASAL1, RASAL2, RASSF4, RAVER1, RBBP6, RBBP7, RBM10, RBM12, RBM15, RBM17, RBM19, RBM20, RBM22, RBM25, RBM26, RBM27, RBM28, RBM33, RBM39, RBM5, RBM6, RBM7, RBMX, RBMXL1, RC3H2, RCC2, RCN1, RDH8, RECQL, RECQL4, RECQL5, REEP3, REPS1, RESF1, REV3L, REXO1, REXO4, RFC1, RFC4, RFWD3, RFX5, RGPD1, RGPD2, RGPD3, RGPD4, RGPD8, RGS1, RGS11, RHBDF2, RHOA, RHOC, RHPN2, RIBC1, RIC1, RICTOR, RIF1, RIMS2, RIOK1, RIOK2, RIOX1, RIOX2, RIPK2, RLF, RMDN2, RMP64, RNASE13, RNASEH2A, RNF123, RNF169, RNF20, RNF213, RNF214, RNF40, RNMT, RNPC3, RNPS1, RO60, ROCK2, RPA1, RPL10, RPL10L, RPL13, RPL13A, RPL14, RPL17, RPL18A, RPL19, RPL21, RPL22, RPL24, RPL26, RPL26L1, RPL27A, RPL28, RPL29, RPL3, RPL30, RPL31, RPL32, RPL35A, RPL36A, RPL36AL, RPL37, RPL37A, RPL3L, RPL4, RPL5, RPL6, RPL7, RPL7L1, RPL8, RPLP0, RPLP1, RPLP2, RPS10, RPS11, RPS12, RPS16, RPS17, RPS2, RPS21, RPS25, RPS26, RPS27, RPS27A, RPS29, RPS3A, RPS4X, RPS4Y1, RPS4Y2, RPS7, RPS9, RPSA, RPTN, RRAGC, RRBP1, RRP12, RRP1B, RRP7A, RSL1D1, RTCA, RTF1, RTRAF, RUFY1, RXFP2, RXRG, RYBP, RYK, RYR1, RYR2, S100A6, SACK1B, SACK1D, SACK1G, SACK1H, SACM1L, SACS, SAFB, SAFB2, SALL1, SALL3, SAMD1, SAMD15, SAMD4B, SAMD9, SAMD9L, SAMM50, SAP30L, SARNP, SART1, SART3, SAXO6, SBF1, SBF2, SCAF11, SCAMP1, SCAP, SCCPDH, SCEL, SCFD1, SCIN, SCLY, SCMH1, SCML2, SCN7A, SDE2, SDHA, SDS, SDSL, SEC23IP, SEC31A, SEC31B, SEH1L, SELENOS, SEMA3D, SEMG2, SENP1, SENP3, SENP6, SENP7, SERBP1, SERPINB12, SERPINB7, SERPINB8, SERPINE2, SERPINF1, SERPINH1, SET, SETBP1, SETD1B, SETD2, SETDB1, SETDB2, SETMAR, SETSIP, SF3A3, SF3B1, SF3B2, SGPL1, SH2D4A, SH3BP1, SH3BP4, SH3D19, SH3KBP1, SH3PXD2B, SHMT2, SHROOM3, SIL1, SIN3A, SIPA1L1, SIPA1L3, SKIC3, SKIL, SLAIN1, SLAIN2, SLC10A2, SLC12A1, SLC12A2, SLC12A4, SLC20A2, SLC25A1, SLC25A12, SLC25A13, SLC25A3, SLC25A4, SLC25A5, SLC25A6, SLC28A2, SLC38A2, SLC4A2, SLC5A11, SLC6A14, SLF1, SLFN5, SLITRK4, SLK, SLTM, SMAD7, SMARCA4, SMARCAL1, SMARCC2, SMARCD1, SMARCE1, SMC2, SMC3, SMC4, SMG1, SMG8, SMG9, SMTN, SMTNL2, SMYD2, SNAPC5, SNCG, SND1, SNRNP40, SNTB2, SNU13, SNX14, SNX4, SNX5, SNX7, SNX8, SNX9, SOCS7, SOD2, SORCS1, SOS1, SOS2, SOWAHC, SOWAHD, SP100, SPAG1, SPAG17, SPAG7, SPAG9, SPART, SPAST, SPATA2, SPATS2L, SPEN, SPG11, SPIN1, SPIN2A, SPIN2B, SPIN3, SPRED1, SPRR1A, SPRY2, SPTAN1, SPTLC1, SPTLC2, SPTLC3, SPTY2D1, SRCAP, SRCIN1, SRP14, SRP54, SRPRA, SRR, SRRM2, SRSF10, SRSF2, SRSF5, SSB, SSBP1, SSH1, SSH3, SSRP1, SSX3, SSX7, ST14, ST18, ST6GALNAC1, STAG1, STAT1, STEEP1, STIM2, STIP1, STMN1, STOML3, STRBP, STRIP1, STUB1, STX16, STX2, STXBP2, STXBP3, STXBP5, SUCLG2, SUGP1, SUGP2, SUMO1, SUMO2, SUMO3, SUMO4, SUPT16H, SUV39H1, SUV39H2, SUZ12, SVIL, SYDE2, SYNCRIP, SYNE1, SYNE2, SYNJ1, SYNM, SYNPO, SZRD1, TAAR1, TAB3, TACC1, TADA3, TAF15, TAF6, TAF9, TANC1, TARDBP, TASOR, TASOR2, TATDN2, TBATA, TBC1D12, TBC1D2, TBC1D26, TBC1D28, TBC1D30, TBC1D5, TBL1X, TBL1XR1, TBL1Y, TBL2, TBL3, TCEAL1, TCEAL3, TCEAL5, TCEAL6, TCERG1, TCF25, TCIM, TCOF1, TDRP, TEAD1, TEAD2, TEAD3, TEAD4, TEFM, TENM2, TENT4B, TES, TEX10, TEX2, TFAM, TFE3, TFIP11, THAP9, THOC3, THSD4, THUMPD1, THUMPD2, TIA1, TIAL1, TIAM1, TIAM2, TIGAR, TIGD5, TIGD7, TIMP4, TINF2, TJP2, TKT, TLE1, TLE3, TMA7, TMC5, TMEM200B, TMEM207, TMEM214, TMF1, TMPO, TMSB10, TMSB4X, TNK1, TNRC18, TNRC6A, TNRC6B, TOP1, TOP1MT, TOP2A, TOP2B, TOPAZ1, TOPBP1, TP53I11, TPD52L1, TPD52L2, TPI1, TPM1, TPM2, TPM3, TPM4, TPP2, TPR, TPT1, TPX2, TRABD2A, TRAF3, TRAF7, TRAK2, TRANK1, TRAPPC5, TRIM16, TRIM21, TRIM25, TRIM29, TRIM34, TRIM48, TRIM7, TRIM71, TRIP11, TRIP12, TRIP6, TRIR, TRMT10C, TRMT1L, TRMT6, TRPA1, TRRAP, TSC2, TSEN34, TSPYL5, TSR1, TTC7B, TTF1, TTK, TUBA1A, TUBA1B, TUBA1C, TUBA3C, TUBA3E, TUBA4A, TUBAL3, TUBB, TUBB4B, TUBGCP4, TUFM, TULP4, TXN, TXNDC5, TXNRD1, TYW1, TYW1B, U2AF1, U2AF2, U2SURP, UACA, UBA1, UBA3, UBA52, UBAP2L, UBB, UBC, UBE2C, UBE2K, UBL5, UBN1, UBN2, UBR3, UBXN2B, UBXN4, UBXN6, UGGT2, UHRF1, UIMC1, UNC13B, UPF2, UQCRC2, URB1, URGCP, USP11, USP15, USP20, USP3, USP39, USP54, USP6NL, USP7, USP8, UTP11, UTP14A, UTP14C, UTP3, UTRN, VAPA, VAPB, VASH1, VASP, VCAN, VCP, VCPIP1, VCX, VCX2, VCX3A, VDAC1, VDAC2, VEZT, VPS13A, VPS13B, VPS13C, VPS45, VPS4A, VRK1, VRK2, WAC, WAPL, WASHC4, WBP11, WBP4, WDHD1, WDR12, WDR24, WDR25, WDR36, WDR43, WDR5, WDR70, WDR74, WDR82, WDR87, WDR89, WIPF2, WIPI1, WIZ, WNK4, WNT9B, XDH, XRN2, YKT6, YLPM1, YTHDC2, YY1, YY2, ZBED11, ZBED6, ZBTB2, ZBTB35, ZBTB38, ZBTB42, ZBTB49, ZBTB7B, ZC3H11A, ZC3H13, ZC3H14, ZC3H18, ZC3H8, ZC3HAV1, ZDBF2, ZDHHC17, ZDHHC5, ZDHHC8, ZFP91, ZGPAT, ZHX3, ZKSCAN3, ZMIZ1, ZMIZ2, ZMYM3, ZMYM4, ZNF106, ZNF121, ZNF133, ZNF143, ZNF148, ZNF211, ZNF224, ZNF232, ZNF24, ZNF280C, ZNF318, ZNF319, ZNF326, ZNF337, ZNF394, ZNF414, ZNF436, ZNF442, ZNF45, ZNF462, ZNF469, ZNF483, ZNF484, ZNF507, ZNF512, ZNF512B, ZNF513, ZNF518A, ZNF518B, ZNF532, ZNF551, ZNF560, ZNF594, ZNF598, ZNF618, ZNF644, ZNF670, ZNF703, ZNF707, ZNF749, ZNF780A, ZNF792, ZNF8, ZNF804B, ZNF81, ZNF821, ZNF843, ZNF846, ZNHIT6, ZRANB2, ZRANB3, ZSCAN21, ZSCAN32

Column: IEPI_A_2435244_SM8871.xlsx-Table_S1-DI-Methylation
Genes (371): AARS1, ABCC11, ABL2, ACIN1, ACMSD, ACSL5, ACTL7B, ACTR8, ADAM18, ADORA1, AHCY, AIDA, AIM2, AKAP9, ALDH4A1, ALDH8A1, ANGPTL2, ANKRD12, ANKRD27, ANKRD30B, ANKRD62, ANO1, APC, APEX1, AQP4, ARHGAP12, ARID5B, ASB4, ASCC3, ASPM, ASS1, ATAD1, ATP9A, B3GALT1, B4GALNT1, BAZ1B, BCOR, BLTP1, BLTP3A, BNIP1, BPTF, BRCA2, BRD4, BRWD3, BTBD16, C11orf42, C6orf132, C7orf57, CACTIN, CALM3, CARMIL3, CASKIN1, CBX5, CCDC33, CCP110, CDCA2, CDYL, CENPU, CEP128, CFAP45, CFAP92, CHD5, CHD9, CHRAC1, CKAP5, CLASP2, CNPY3, COL4A3, COXFA4, CRAMP1, CRIP1, CRNKL1, CRYBG3, CTR9, CUBN, CUX2, CYB5R1, DCAF5, DENND1B, DGAT2, DGKB, DGKH, DHRS13, DNAH17, DNAH3, DNAH7, DNAH8, DNAJA2, DNAJB9, DNAJC3, DNMT1, DNMT3L, DOCK6, DOT1L, DPYSL5, DSP, DYNC1H1, ECRG4, EDN1, EEA1, EEF1A1, EEF1A2, EEF2, EHMT2, ELF3, ELL, ELOA2, EME1, EN2, EPB42, ESR1, ETFB, ETV7, EZH2, FBRSL1, FBXO42, FBXW11, FER1L5, FILIP1, FKBP14, FKTN, FLT1, FMNL2, FOSL2, FOXM1, FRMPD4, FSCN1, FXR1, FZD2, GAPDH, GATAD1, GBP1, GFI1, GNG3, GNPDA2, GRIK1, H1-2, H1-4, H1-5, H2AC21, H2AX, H2AZ1, H2BC1, H2BC3, H2BW1, H3-3A, H3-4, H3C1, H3C14, H4C1, H4C16, HAUS8, HMGA1, HMGB2, HNRNPH2, HRAS, HSF5, HSP90AA1, HSPA1B, HSPA5, HSPA8, HTR6, IFI44, INCENP, INPP5A, IPO7, IQCB1, IQCN, IQGAP3, IRS2, ITLN1, ITLN2, JARID2, KAT14, KAT6A, KAT7, KDM1A, KDM3A, KDM3B, KLHL3, KMT2D, KPNA5, KRAS, KRT14, KRT82, KRT84, KRT86, LCN6, LCOR, LRRC31, LZTS2, MACROH2A1, MAGED2, MAGI3, MAP3K13, MCM7, MDC1, MDN1, MECP2, MED14, MEF2D, MGME1, MISO1, MLXIP, MORC1, MRPL39, MRTFA, MTA1, MTMR4, MYBPC2, MYH1, MYH4, MYH9, NAA25, NAV3, NCALD, NEBL, NKAPD1, NNMT, NOSTRIN, NR5A1, NR5A2, NRK, NRXN3, NUGGC, NWD2, ODAD2, ODF2, OFD1, OIP5, OPRM1, OR10S1, OR2L3, OR6C75, OTUD7A, P3H2, PA2G4, PARP1, PARP11, PBRM1, PCDHGB4, PCLO, PDE6A, PFKP, PGM2, PHAX, PHF2, PHF20, PI4KB, PIK3C2A, PLK1, POP4, POU2AF2, POU5F1, POU6F1, PPIAL4A, PPP1R12A, PPP2R5E, PRKG2, PRMT3, PRPF8, PRPH, PRR12, PSME2, PTPN23, RACK1, RB1, RBM27, RBM47, RBM7, RGS1, RNF115, RPL29, RPL3, RPL36AL, RRM1, RSL1D1, RTN3, RUFY1, RUNX3, SAXO5, SAXO6, SCN8A, SDAD1, SDCCAG8, SETBP1, SETD1B, SETD2, SETDB1, SETMAR, SGK3, SH3BP1, SH3BP5, SHMT2, SHPRH, SLC25A4, SLC25A5, SLC25A6, SLCO4C1, SLX4, SMC1A, SNX2, SOWAHB, SPAG1, SPAG17, SPATA31C2, SPEN, SPG11, SPMAP2, SPZ1, SRGAP3, STAT3, STK4, SYNE1, TAF15, TAF6, TARS3, TDRD9, TEAD1, THRAP3, TOM1L1, TOP2B, TP53, TPPP, TPR, TREX1, TRIM49, TRIM49B, TRIM55, TRPM1, TRPS1, TSBP1, TSPAN6, TTN, TUBA4A, TUBA8, TUBB, TUBB2A, TUBB2B, TUBB3, UACA, UBE2E2, UBE2M, URB1, USP32, USP36, UTP20, VAV3, VCP, WASHC5, WDR87, WIZ, WNT2, YWHAZ, ZBTB16, ZDHHC1, ZFC3H1, ZNF326, ZNF366, ZNF41, ZNF443, ZNF449, ZNF483, ZNF616, ZNF644, ZNF710, ZNF713, ZNF804A, ZNF846, ZNF92, ZYX

Column: IEPI_A_2435244_SM8871.xlsx-Table_S1-Unnamed_12
Genes (329): AARS1, ABCC11, ACMSD, ACSL5, ACTL7B, ACTR8, ADAM18, ADORA1, AHCY, AIDA, AIM2, AKAP9, ALDH4A1, ALDH8A1, ANGPTL2, ANKRD12, ANKRD27, ANKRD30B, ANKRD62, ANO1, APC, APEX1, AQP4, ARHGAP12, ASB4, ASCC3, ASPM, ASS1, ATAD1, ATP9A, B3GALT1, B4GALNT1, BAZ1B, BCOR, BLTP1, BLTP3A, BNIP1, BPTF, BRCA2, BRD4, BRWD3, BTBD16, C11orf42, C6orf132, CACTIN, CARMIL3, CASKIN1, CCDC33, CCP110, CDCA2, CDYL, CENPU, CEP128, CFAP45, CFAP92, CHD5, CHD9, CHRAC1, CKAP5, CLASP2, CNPY3, COL4A3, COXFA4, CRAMP1, CRIP1, CRNKL1, CRYBG3, CTR9, CUBN, CUX2, CYB5R1, DCAF5, DENND1B, DGAT2, DGKB, DGKH, DHRS13, DNAH17, DNAH3, DNAH7, DNAH8, DNAJA2, DNAJB9, DNAJC3, DNMT1, DNMT3L, DOCK6, DOT1L, DPYSL5, DYNC1H1, ECRG4, EDN1, EEA1, EEF1A1, EEF1A2, EEF2, ELF3, ELL, ELOA2, EME1, ESR1, ETFB, ETV7, EZH2, FBRSL1, FBXO42, FBXW11, FER1L5, FILIP1, FKBP14, FKTN, FLT1, FMNL2, FOSL2, FOXM1, FRMPD4, FSCN1, FXR1, FZD2, GAPDH, GATAD1, GBP1, GFI1, GNPDA2, H1-2, H1-4, H1-5, H2AC21, H2AX, H2AZ1, H2BC21, H2BW1, H3-3A, H3-4, HAUS8, HMGA1, HMGB2, HSF5, HSP90AA1, HSPA1A, HSPA5, HSPA8, IFI44, INCENP, INPP5A, IPO7, IQCB1, IQCN, IQGAP3, IRS2, ITLN1, ITLN2, JARID2, KAT6A, KAT7, KDM1A, KDM3A, KDM3B, KLHL3, KPNA5, KRT14, KRT82, KRT84, KRT86, LCN6, LRRC31, LZTS2, MAGED2, MAGI3, MAP3K13, MCM7, MDC1, MDN1, MECP2, MEF2D, MGME1, MISO1, MLXIP, MORC1, MRPL39, MRTFA, MST1, MTA1, MTMR4, MYBPC2, MYH1, MYH4, MYH9, NAA25, NAV3, NCALD, NEBL, NKAPD1, NNMT, NOSTRIN, NR5A2, NRK, NRXN3, NUGGC, NWD2, ODAD2, ODF2, OFD1, OIP5, OR10S1, OR2L3, OR6C75, OTUD7A, P3H2, PARP1, PARP11, PCDHGB4, PDE6A, PFKP, PGM2, PHAX, PHF2, PHF20, PI4KB, PIK3C2A, PLK1, POP4, POU2AF2, POU6F1, PPIAL4A, PPP1R12A, PPP2R5E, PRKG2, PRMT3, PRPF8, PRPH, PRR12, PSME2, PTPN23, RACK1, RBM27, RBM47, RBM7, RGS1, RNF115, RPL29, RPL3, RPL36AL, RRM1, RSL1D1, RTN3, RUFY1, RUNX3, SAXO5, SAXO6, SCN8A, SDCCAG8, SETBP1, SETD1B, SETD2, SETDB1, SETMAR, SGK3, SH3BP1, SH3BP5, SHMT2, SHPRH, SLC25A4, SLC25A5, SLC25A6, SLCO4C1, SLX4, SNX2, SOWAHB, SPAG1, SPAG17, SPATA31C2, SPEN, SPG11, SPMAP2, SPZ1, SRGAP3, STAT3, SYNE1, TAF15, TAF6, TARS3, TDRD9, TEAD1, TOP2B, TPPP, TPR, TREX1, TRIM49, TRIM49B, TRIM55, TRPM1, TRPS1, TSPAN6, TUBA4A, TUBA8, TUBB, TUBB2A, TUBB2B, TUBB3, UACA, UBE2E2, UBE2M, URB1, USP32, USP36, UTP20, VAV3, VCP, WASHC5, WDR87, WIZ, WNT2, ZBTB16, ZDHHC1, ZFC3H1, ZNF326, ZNF366, ZNF41, ZNF443, ZNF449, ZNF483, ZNF616, ZNF644, ZNF710, ZNF713, ZNF804A, ZNF846, ZNF92

Column: IEPI_A_2435244_SM8871.xlsx-Table_S1-Tri-Methylation
Genes (224): AAK1, AARS1, ABCA5, ACIN1, ACTB, ACTBL2, ADAMTS12, AGER, AGXT, AHNAK2, AIPL1, ANKRD12, ANKRD50, ARHGEF9, ATP6AP2, ATP6V1G3, BARX2, BCAT2, BIRC6, BRD3, BSPH1, C1QB, CALM3, CAMK2A, CAPN1, CCDC125, CCDC136, CDH12, CDKL3, CDYL, CFDP1, CFL1, CFL2, CILP, CKAP4, CLHC1, CLXN, CMSS1, CS, CTNNB1, CTSA, CYP27A1, DCHS2, DDIAS, DDX5, DGKB, DGKH, DLG3, DNAH17, DNAH7, DST, DYNLL1, DYNLL2, E2F7, EEF1A1, EEF1A2, EEF2, EHMT1, EHMT2, ERBB2, ETFB, EXOSC10, FAT2, FLT1, FOCAD, GPR158, GRK5, GSTP1, H1-4, H2BC3, H3-3A, H3-4, H3C1, H3C14, H4C1, H4C16, HACE1, HERC6, HMGCS2, HNRNPR, HSD17B11, HSPA1B, HSPA2, HSPA4, HSPA5, HSPA6, HSPA8, IL16, IQGAP1, JAKMIP3, KDM1A, KIF16B, KIF7, KIN, KMT2B, KNSTRN, KRT82, LACTB, LAMB3, LARGE1, LCOR, LILRB4, LRIF1, LRRFIP1, MAGEB6, MAP3K2, MAPK3, MAPT, MCF2L2, MCM4, MELK, MSH2, MYH7, MYH9, MYO15A, MYO9A, NDUFB3, NEBL, NGLY1, NHEJ1, NKRF, NOA1, NPNT, NSD2, NSFL1C, OR6C74, OTUD3, PDE1C, PIGN, PIP5K1B, PKM, PRDM12, PRPF8, RAC1, RAC2, RARS1, RBP3, RELL1, RFC3, RFX8, RIF1, RPS20, RTF1, RYR2, SANBR, SAP130, SBNO2, SCAI, SCEL, SCLT1, SCN2A, SCYL2, SEC63, SETDB1, SETX, SGO2, SH3BP5, SIRAL2, SLC25A4, SLC25A5, SLC25A6, SLC27A6, SMARCAD1, SMARCE1, SNPH, SNTA1, SNTB1, SPATA24, SRRM2, ST3GAL4, STXBP1, SWI5, SYNCRIP, SYNE1, SYS1, TACC2, TACC3, TAF10, TAF15, TANGO6, TASOR2, TEX47, TFAM, TGFB3, THAP9, THRAP3, TIAM1, TICRR, TLR1, TMEM268, TMSB10, TMSB4X, TNIP3, TNNI3, TP53, TPR, TRANK1, TRDN, TRIM35, TSPOAP1, TSPYL2, TTC9, TUBA1A, TUBA1B, UBTF, UBXN4, UPF2, UVRAG, VCP, VWA5B1, WIZ, YAF2, ZBTB8A, ZC4H2, ZCCHC7, ZDBF2, ZFC3H1, ZFP2, ZGRF1, ZNF319, ZNF469, ZNF48, ZNF491, ZSCAN5A

Column: IEPI_A_2435244_SM8871.xlsx-Table_S1-Unnamed_23
Genes (201): AAK1, AARS1, ABCA5, ACTB, ACTBL2, ADAMTS12, AGXT, AHNAK2, AIPL1, ANKRD12, ANKRD50, ARHGEF9, ATP6AP2, BARX2, BCAT2, BIRC6, BRD3, BSPH1, C1QB, CAMK2A, CAPN1, CCDC125, CCDC136, CDH12, CDKL3, CDYL, CFDP1, CILP, CKAP4, CLHC1, CLXN, CMSS1, CS, CTNNB1, CTSA, CYP27A1, DCHS2, DDX5, DGKB, DGKH, DNAH17, DNAH7, DYNLL1, DYNLL2, E2F7, EEF1A1, EEF1A2, EEF2, EHMT1, EHMT2, ERBB2, ETFB, EXOSC10, FAT2, FLT1, FOCAD, GPR158, GRK5, GSTP1, H1-4, H2BC21, H3-3A, H3-4, HACE1, HERC6, HMGCS2, HSD17B11, HSPA1A, HSPA2, HSPA5, HSPA6, HSPA8, IL16, IQGAP1, JAKMIP3, KDM1A, KIF16B, KIF7, KIN, KNSTRN, KRT82, LACTB, LAMB3, LARGE1, LCOR, LILRB4, LRIF1, LRRFIP1, MAGEB6, MAP3K2, MAPK3, MCF2L2, MCM4, MELK, MSH2, MYH7, MYH9, MYO15A, MYO9A, NDUFB3, NEBL, NGLY1, NHEJ1, NKRF, NPNT, NSD2, NSFL1C, OR6C74, OTUD3, PDE1C, PIGN, PIP5K1B, PKM, PRDM12, PRPF8, RAC1, RAC2, RARS1, RBP3, RELL1, RFC3, RFX8, RIF1, RPS20, RTF1, RYR2, SANBR, SAP130, SBNO2, SCEL, SCLT1, SCN2A, SCYL2, SEC63, SETDB1, SGO2, SH3BP5, SIRAL2, SLC25A4, SLC25A5, SLC25A6, SLC27A6, SMARCAD1, SMARCE1, SNPH, SNTA1, SNTB1, SPATA24, SRRM2, ST3GAL4, STXBP1, SWI5, SYNCRIP, SYNE1, SYS1, TACC2, TACC3, TAF10, TAF15, TANGO6, TASOR2, TEX47, TFAM, TGFB3, THAP9, TIAM1, TICRR, TLR1, TMEM268, TMSB10, TMSB4X, TNIP3, TNNI3, TPR, TRANK1, TRDN, TRIM35, TSPOAP1, TSPYL2, TTC9, TUBA1A, TUBA1B, UBTF, UBXN4, UPF2, UVRAG, VCP, VWA5B1, WIZ, YAF2, ZBTB8A, ZC4H2, ZCCHC7, ZDBF2, ZFC3H1, ZFP2, ZNF319, ZNF469, ZNF48, ZNF491, ZSCAN5A

Column: IEPI_A_2435244_SM8871.xlsx-Table_S2-SMYD2_LF_K
Genes (31): ARL1, AXIN1, BTF3, CDC37, CILK1, CPSF4, CUL4B, DIMT1, ESR1, FOXP3, GFPT1, GSK3B, IRAK1, JPH4, LARP7, MORC4, MOV10, MPZL3, NACA, NXF1, PATZ1, PELO, PSMD4, RB1, RPP30, SNX1, STIP1, TP53, TRAF2, ZNG1B, ZXDC

Column: IEPI_A_2435244_SM8871.xlsx-Table_S2-NSD1_VIL_K
Genes (72): AFF1, AGR2, APEX1, AR, ASF1A, ATRX, BMI1, BRD3, CBX3, CCDC125, CEACAM16, CENPA, COIL, CUL4B, CYSRT1, DHX40, ESR1, ESR2, ESRRA, GAR1, HNF4G, ILF3, KDM5A, KIF23, LARP7, LMNA, MAGEB2, MDC1, MECP2, NIFK, NOAZFP, NOP56, NPM1, NR2E1, NR2F1, NR2F2, NR2F6, NR5A2, NR6A1, NTRK3, NUP50, PABPC1, PARP1, POLR1E, POLR2A, PPARG, RARA, RELA, RORA, RORB, RPL23A, RPL31, RPL36, RPL4, RSL1D1, RXRA, SIRT7, SLFN11, SOX2, TERF2IP, THRB, TNFRSF21, TPX2, TRIM25, VDR, YTHDC1, ZBTB48, ZFY, ZNF467, ZNF496, ZNF653, ZNF692

Column: IEPI_A_2435244_SM8871.xlsx-Table_S2-SUV420H2_K_IVLMK_LVFI
Genes (36): ATXN2L, CBX1, CBX3, CBX4, CBX5, CCNL1, CHD2, EEF1A1, FAM76A, FAM76B, FTL, GTF2I, HSPA4, JUN, MCM7, MEPCE, METTL17, NEDD4, NONO, NR2C2, NUFIP2, POC1B, PPP1R10, PRP4K, PSTPIP1, QPCT, RPL23A, RPL29, RPL36AL, SAP30BP, SART1, SPRR1B, TOP1, TOX4, TUB, WDR82

Column: IEPI_A_2435244_SM8871.xlsx-Table_S2-SETD2_IVFY_K
Genes (103): ABTB2, APEX1, ARAF, ARHGEF10, ATM, ATRX, ATXN1, AURKA, AURKB, BRD4, BRPF3, C2CD4B, CBX8, CCDC71, CECR2, CENPF, CFAP184, CIC, CLK2, COQ3, CPNE7, CPSF6, CSNK2B, CTCFL, CUL3, CUL7, DCAF4, DDX23, DHX40, DHX8, EIF3I, ELAVL1, ESR1, ESR2, F9, FGF11, FGF12, FGFR2, FTSJ3, HNRNPL, HNRNPLL, HSPB8, HTT, IWS1, JMJD6, KIAA0408, LRRTM4, LUC7L, MDC1, MTCL2, MYCN, NAA40, NFKBIL1, NPM1, NXF2, PCGF1, PIGF, PIP4K2A, POLR2A, PSD2, RAD51, RASSF8, RBM39, RNF145, RNGTT, RNH1, RNPS1, RPA1, RSBN1, SAP18, SCARA3, SCRIB, SETD2, SF3A1, SHANK3, SIRT6, SLC35G1, SLFN11, SLU7, SMAD3, SNRPA, SNRPB, SNRPC, SOX2, SP110, SPOP, SRPK2, SRSF6, SSRP1, STK11, TERF2IP, TOP1, TP53, TRIM25, TRIM31, TRIM66, TRPC4AP, TTLL7, VDR, WDR37, XPO1, ZBTB44, ZNF10
